Paper: PMC5363516
Source: Rummagene, which extracts columns of genes from supplementary tables. Genes are given as human symbols even where the study used another organism, and not in the table's order.

Column: oncotarget-07-76374-s002.xlsx-2-Unnamed_11
Caption: designed goal of 80% of the targeted regions covered with at least 30X coverage (**Table S1**)
Genes (1568): A2M AAAS AAGAB ABCA13 ABCA2 ABCC1 ABCC12 ABCG4 ABCG8 ACACA ACAD9 ACADS ACKR3 ACP3 ACTB ACTMAP ACTRT2 ADAD1 ADAM10 ADAM23 ADAMTS19 ADAMTS2 ADAMTS20 ADAMTSL1 ADAR ADCY1 ADCY9 ADGB ADGRB3 ADGRF3 ADGRV1 ADIPOQ ADIPOR1 ADNP2 ADORA2A ADRA2B AFAP1L2 AGBL1 AGBL4 AGBL5 AHNAK AK7 AKAP3 AKAP4 AKNA AKR1A1 AKR1D1 ALAS1 ALDH3B1 ALG8 ALOX12 AMER1 AMIGO3 AMMECR1L AMOT ANGPTL6 ANK1 ANK2 ANK3 ANKDD1A ANKFY1 ANKH ANKHD1 ANKLE2 ANKRD12 ANKRD18A ANKS6 ANKUB1 ANLN ANO1 ANO3 ANO5 ANTXRL AOPEP AP2A2 AP3D1 AP3M2 APCDD1 APOA4 AQP4 ARAP1 ARAP2 ARFGEF2 ARHGAP22 ARHGAP29 ARHGAP5 ARHGEF11 ARHGEF18 ARHGEF3 ARID1B ARID2 ARID4A ARID5B ARIH2 ARL3 ARMC5 ARPP21 ASB13 ASB5 ASCL4 ASF1B ASH1L ASPA ASPM ASPSCR1 ASXL1 ASXL2 ATF7IP ATG4D ATM ATOH8 ATP10B ATP10D ATP13A1 ATP13A3 ATP2C2 ATP5F1B ATP5MF ATP6V0A4 ATP7A ATP7B ATP8A2 ATP9B ATPSCKMT ATXN1 AUTS2 B4GALT2 B4GALT7 B9D1 BAG1 BAK1 BAZ2A BCAR3 BCL2L11 BCL6 BCL6B BCL7C BCL9 BFAR BICDL2 BIRC6 BLOC1S4 BLTP1 BMP2K BMPER BMPR1A BPGM BPIFA1 BPNT2 BPTF BRCA1 BRCA2 BRD3 BRINP2 BRIP1 BSN BTBD8 C12orf71 C14orf93 C22orf42 C3orf18 C6orf118 C6orf62 C8orf76 CABP1 CABYR CACNA1D CACNA1E CACNA2D1 CALCOCO1 CAMK2N2 CAPN6 CAPZA1 CAPZA2 CASD1 CASP10 CASP2 CASP8 CASQ2 CC2D2B CCAR1 CCDC102A CCDC175 CCDC18 CCDC24 CCDC42 CCDC62 CCDC7 CCDC77 CCDC85A CCDC88A CCDC91 CCNJ CCR6 CCT3 CCT6B CD163 CD163L1 CD274 CD58 CD68 CDC23 CDC27 CDCA2 CDCA7 CDH17 CDH6 CDH7 CDK10 CDK13 CDK15 CDKN2A CDKN2AIP CDRT15 CELA3A CELSR1 CEMIP CEP170B CEP350 CES4A CFAP141 CFAP298 CFH CFTR CGNL1 CHAF1B CHD1 CHD8 CHD9 CHEK1 CHRNG CHST8 CIAO2B CIAO3 CLASP1 CLBA1 CLCN5 CLDN11 CLDN5 CLIP4 CLN5 CLNK CLOCK CLPTM1 CLPX CLTC CLYBL CMYA5 CNBD1 CNGA4 CNOT6 CNP CNTN1 CNTNAP5 COA5 COA6 COG2 COG8 COL12A1 COL4A5 COL6A3 COL6A5 COLQ COPB1 COQ8A CORO1A COX11 CPA1 CPAMD8 CPEB4 CPED1 CPLANE1 CPNE1 CPQ CRAMP1 CRB2 CREB3L1 CREBBP CRLF1 CSF1R CSGALNACT1 CSMD1 CSMD2 CSMD3 CST9 CTBP1 CTC1 CTIF CTNNA1 CTNNB1 CTNND2 CTSC CTTNBP2 CUEDC2 CUL1 CUL4B CUL9 CUX2 CWC22 CWF19L1 CYFIP2 CYP26C1 CYP27B1 CYP27C1 CYP46A1 CYRIA CYTH1 DAB2IP DAD1 DAP DBR1 DCAF12 DCAF5 DCAF6 DCHS1 DCHS2 DCT DDB1 DDI1 DDO DDX20 DDX23 DDX31 DDX46 DDX53 DDX60L DELE1 DENND5A DERL1 DGLUCY DHPS DHRS7C DHX29 DHX32 DHX35 DHX38 DHX8 DIABLO DICER1 DIDO1 DIO1 DIPK1B DIS3 DLAT DLC1 DLX5 DMAC2 DMD DMRTC2 DMXL2 DNAAF11 DNAAF9 DNAH10 DNAH11 DNAH12 DNAH14 DNAH17 DNAH2 DNAH3 DNAH6 DNAH7 DNAH9 DNAJC15 DNAJC9 DNM3 DNMBP DOCK3 DOCK6 DOCK9 DOP1B DOT1L DPH6 DPP3 DPP8 DPYSL2 DRC11 DRC4 DRC5 DRD3 DST DUOXA2 DUSP22 DUSP6 DYNC2H1 DYRK4 DZIP1L E2F2 EBF2 EBI3 ECD EDEM1 EFCAB13 EFCAB5 EFCAB6 EHD1 EHD3 EHMT1 EIF1AX EIF2AK3 EIF3B EIF3K EIF4G3 ELF3 ELOVL1 EMC1 ENPP3 ENTREP3 EP300 EPHA1 EPHA6 EPHX2 EPPK1 EPS15L1 EPS8L1 ERCC2 ERCC4 ERF ERICH3 ESCO2 ESR2 ETV4 EVPL EVX2 EXOC5 EXOC6 EXOSC4 EYA1 F8 FAM120B FAM135A FAM161A FAM184A FAM199X FAM53B FAN1 FANCD2 FANCG FANCI FARP1 FAT1 FAT2 FAT3 FAT4 FBLN7 FBP2 FBXL18 FBXL7 FBXO40 FBXO7 FBXW11 FCF1 FCGBP FCHSD1 FCRL3 FCRL5 FDXACB1 FGD4 FIGN FLNC FNBP4 FOXC2 FOXJ2 FOXK1 FREM2 FRMD7 FRMPD1 FRMPD4 FRRS1L FRY FSHB FSIP1 FSTL4 FXYD2 FYCO1 FYN FZD10 FZD3 FZD6 FZD7 GABRA1 GABRB2 GABRE GADD45A GAK GALNT14 GALNT17 GALNT18 GAPT GAS6 GATA3 GATA6 GATB GBE1 GCH1 GCNT2 GDF3 GDPD2 GFI1 GFRAL GGA3 GIPR GLB1 GLI2 GLO1 GLS2 GNA13 GNAT1 GNB1L GON4L GON7 GOT1L1 GPCPD1 GPD2 GPHN GPR107 GPR137 GPR15 GPR151 GPR152 GPR156 GPR65 GPRC6A GPS1 GPX5 GRB14 GRB7 GREB1 GRIK3 GRIN1 GRK4 GRK5 GRM4 GRM8 GRP GRPR GRTP1 GRWD1 GSAP GSDME GSE1 GSK3B GSPT1 GSTA4 GTF2IRD1 GTF2IRD2B GTF3C2 GTF3C5 GTPBP3 GUCY1A1 GUCY1A2 GUCY2C GYG1 H1-10 H1-2 H1-4 H2AC11 H2AC6 H2BC11 H2BC9 H3C10 H3C7 H4C5 HACE1 HARS1 HAS1 HBB HCAR3 HDAC10 HDAC11 HEATR1 HEATR4 HEATR5B HEPACAM HERC6 HEXIM2 HGS HIF1A HKDC1 HLA-DOB HMCN1 HNRNPA2B1 HNRNPH2 HNRNPL HOXC11 HOXD8 HSD17B4 HSPA4 HSPA8 HSPH1 HTATSF1 HTR2C HTR3A HTR3D HTT HUWE1 HYDIN HYOU1 ICMT IDS IDUA IFIH1 IFIT2 IFITM1 IFT46 IFT80 IFT81 IGFBP4 IGFN1 IGLON5 IL10RB IL1R1 IL1RAPL1 IL31RA IL37 ING1 INO80 INTS6 IQGAP1 IQSEC2 IRX2 ITGA10 ITGA2 ITGA6 ITGA9 ITGB3 ITGBL1 ITIH2 ITIH4 ITIH6 ITLN2 ITPR2 IZUMO1 JAG1 JAKMIP1 JAKMIP3 JARID2 JMJD8 KANK2 KASH5 KAT6B KBTBD2 KCNA3 KCNA5 KCNA6 KCNAB1 KCNH1 KCNH7 KCNIP4 KCNJ12 KCNMA1 KCNMB3 KCNQ2 KCNRG KCNT1 KCNT2 KCNV1 KCTD15 KCTD17 KDM1A KDM6A KDR KIAA0513 KIF13A KIF15 KIF21A KIF22 KIF26A KIF4B KIF5A KIFC1 KIRREL3 KLF5 KLF6 KLHL27 KLHL3 KLK4 KLRC3 KMT2A KMT2C KMT5A KNG1 KNL1 KPNA6 KPNB1 KRAS KRT16 KRT17 KRTAP13-2 KRTAP19-5 KRTAP20-2 LAD1 LAMA2 LAMA4 LAMC1 LARS1 LAX1 LCTL LDHD LEKR1 LEMD1 LEO1 LETM2 LGALS4 LIF LILRA1 LIPE LLGL2 LMO7 LONP2 LOXHD1 LPIN2 LRBA LRIG1 LRIG3 LRIT3 LRP1B LRP2 LRRC4C LRRC66 LRRC7 LRRK2 LRRN2 LSAMP LSG1 LVRN LY6K LYG1 MAB21L2 MAGEE1 MAGI1 MALT1 MAN1A2 MAN2A1 MAP2 MAP3K14 MAP3K19 MAP3K5 MAP4K1 MAP6 MAPK8IP1 MAPT MARF1 MARK2 MARK4 MAST4 MBL2 MC3R MCM10 MCM3 MCPH1 MDGA1 MDH1B MDM4 ME3 MED16 MED27 MED29 MEFV MEGF9 MET METAP1 METTL25B MFSD2B MFSD8 MGAT5B MGLL MICA MICAL1 MICB MIEF1 MIGA1 MIGA2 MIIP MINK1 MIPEP MIS18BP1 MKX MLH1 MMD MMP14 MMP25 MMP26 MOB1A MOB3A MOCS3 MOGAT2 MORC1 MOV10L1 MPEG1 MPHOSPH8 MPHOSPH9 MPP3 MPP7 MPRIP MPZ MPZL3 MR1 MRC2 MRPL11 MRPL4 MRPL46 MS4A1 MSL1 MTA1 MTCL1 MTCL2 MTF2 MTHFD1 MTMR12 MTMR7 MTSS1 MUC16 MUC17 MUC4 MUC5B MUSK MXD3 MXRA8 MYBL2 MYCBP2 MYD88 MYH10 MYH15 MYH2 MYH6 MYH7B MYO10 MYO1F MYO3A MYO5A MYO5C MYO7A MYO9B MYOT MYPN MYT1L N4BP1 NAA15 NAA16 NAE1 NAIF1 NAMPT NAV3 NBEAL2 NCAN NCAPD2 NCBP2 NCKAP1 NCKAP1L NCOA3 NCOA6 NCR3 NCSTN NDUFAF1 NDUFV3 NEB NECAB1 NEDD4 NEDD8 NEGR1 NEIL3 NEK3 NEO1 NES NEUROG1 NEXMIF NF1 NFKBIE NFX1 NGEF NIBAN1 NIN NINL NIPAL1 NIT2 NKD1 NLE1 NLGN1 NLGN2 NLGN4X NLRC5 NLRP4 NMD3 NNMT NOL4 NOP58 NOP9 NPAS4 NPSR1 NPTX2 NR4A2 NRCAM NRG1 NRK NRROS NSD1 NTN1 NUMBL NUP107 NUP188 NUP210 NWD1 NXF3 NXNL1 NYAP1 NYNRIN OBSCN ODAD2 OGA OGDHL OLFM3 ONECUT2 OPN3 OPTN OR10AD1 OR10H2 OR13F1 OR2F1 OR2G3 OR2T33 OR4K17 OR52A5 OR52J3 OR56A4 OR5A2 OR5M9 OR6T1 OR7G2 OR8B12 OS9 OSBPL8 OSMR OTOA OTUD7B OTX1 P4HA2 PACS2 PACSIN1 PAF1 PAK5 PALB2 PALM2AKAP2 PAPOLA PARN PARP12 PAX5 PCDH17 PCDH20 PCDH7 PCDH8 PCDHA11 PCDHA5 PCDHGA10 PCDHGA3 PCF11 PCK2 PCLO PCNP PCNT PCNX3 PCSK6 PDCD10 PDCD2 PDE1A PDE1C PDE3A PDE5A PDE6B PDGFRB PGAP6 PGBD1 PGLYRP2 PGR PHF1 PHF2 PHLDB2 PHLPP1 PHRF1 PIEZO2 PIGF PIGK PIGM PIGN PIK3C2B PIK3CA PIN1 PIP4P2 PJVK PKD2L1 PKHD1 PKHD1L1 PKP3 PLA2G6 PLAUR PLBD2 PLCB2 PLCG2 PLXDC1 PLXNA2 PLXNB2 PMEL PMM1 PMS1 PNCK PNISR PNLIPRP3 PNPLA6 POFUT3 POGZ POLA1 POLE2 POLE3 POLH POLQ POLR1B POLR2B POU4F2 POU4F3 PPP1R10 PPP1R12B PPP4R3A PPT1 PPWD1 PRDM15 PRDM16 PREX1 PREX2 PRKAA1 PRKAR2A PRKCG PRKCH PRKDC PRLHR PRODH2 PRR5-ARHGAP8 PRRC2C PRRG3 PRSS16 PRUNE1 PRUNE2 PRX PSD PSMC2 PSMD1 PSMD4 PSME4 PTCH1 PTGFR PTH2R PTK2B PTPMT1 PTPN14 PTPN6 PTPRB PTPRC PTPRH PTPRJ PTX3 PURG PXMP4 PXN PYHIN1 PYY PZP QKI QNG1 QRICH2 RAB11FIP1 RAB25 RAB32 RABL3 RAD9B RAI1 RALBP1 RALGPS1 RANBP17 RANBP2 RANBP3 RANGRF RAP1GDS1 RAP2B RAPGEF2 RARG RARS1 RASGRF2 RBBP8 RBM14 RBM15B RBM34 RBM41 RBM48 RBMS3 RBPMS RCAN3 RCCD1 RDH14 RECQL REEP5 REL RELL1 RELN REPS2 REV1 RGS1 RGS9 RGSL1 RHBG RHD RHOXF1 RIC8A RICTOR RIMBP3 RIMS4 RIN1 RIPK2 RIPOR1 RLBP1 RLIM RNASE11 RNF181 RNFT1 ROBO1 ROBO2 ROBO3 ROCK2 RP2 RPAP1 RPGRIP1 RPL7A RPS9 RPTOR RRAGA RRAGD RRAS RRP12 RS1 RSF1 RTN4R RTN4RL1 RUBCN RUFY1 RUSC2 RUVBL2 RXFP1 RXFP2 RYBP RYR1 RYR2 RYR3 S100P SACK1C SACK1E SACS SAFB SAGE1 SAMD7 SAMD9 SAMM50 SAP30 SATB1 SBNO2 SCAF1 SCAF11 SCD5 SCG5 SCIN SCN10A SCN4A SCNN1G SCUBE2 SDC1 SDCBP SDE2 SDF2 SEC13 SEC16A SECISBP2 SEL1L2 SELENOI SELENOS SEMA3C SEMA3D SEMA4F SEMA6A SEMG2 SEPTIN6 SERPINA3 SERPIND1 SERPINE2 SET SETD3 SETD5 SF3B1 SF3B5 SFI1 SGPL1 SH2D3A SH2D3C SH3BP2 SH3GLB1 SH3RF3 SHE SHISAL1 SHKBP1 SIGLEC7 SIN3A SIPA1 SIRPA SIRPG SIRT7 SIX1 SKOR1 SLC12A4 SLC12A5 SLC13A1 SLC13A5 SLC16A12 SLC16A13 SLC16A4 SLC17A5 SLC17A6 SLC17A7 SLC1A5 SLC22A12 SLC22A5 SLC22A8 SLC22A9 SLC25A47 SLC26A11 SLC35A2 SLC35B2 SLC38A1 SLC38A10 SLC38A12 SLC38A7 SLC39A3 SLC47A1 SLC4A3 SLC4A5 SLC50A1 SLC5A9 SLC60A1 SLC6A15 SLC7A6 SLC9D1 SLCO1B1 SLCO3A1 SLF2 SLIT2 SLITRK4 SLITRK5 SMARCC2 SMC5 SMCHD1 SMG7 SNAPC3 SNED1 SNRNP27 SNTB1 SNX27 SNX30 SORBS1 SORBS2 SORBS3 SORCS1 SORCS3 SOX21 SPACDR SPAG5 SPAG8 SPATA18 SPATA31H1 SPATS2 SPINT1 SPOCD1 SPOP SPTBN2 SPX SQOR SRCAP SRGAP1 SRPRA SRRM2 SRRT SSRP1 SSX2IP ST3GAL2 STAMBP STK39 STMN2 STOX1 STXBP5 STXBP5L SUMO1 SURF4 SVEP1 SYBU SYCP2L SYMPK SYNE1 SYNE2 SYTL2 SZRD1 TAB3 TACC3 TAF6 TAF6L TANC2 TARBP2 TAS2R30 TAS2R38 TASOR2 TBC1D12 TBC1D22B TBL1XR1 TBX5 TCEAL7 TCHH TDP1 TEAD2 TEKTL1 TENM2 TENT4A TERB2 TERT TESK1 TEX15 TEX35 TFAP2A TG TGIF2 TGM1 THADA THRA THSD7A THSD7B TICAM1 TIGD7 TIMM17B TIPIN TIPRL TJP3 TKTL2 TLCD2 TLR6 TLR8 TM2D1 TM4SF20 TMC3 TMC4 TMC6 TMC7 TMCC2 TMEM131 TMEM132A TMEM132E TMEM184B TMEM220 TMEM255B TMEM39A TMEM44 TMEM67 TMEM94 TMPRSS3 TMX1 TMX4 TNFAIP2 TNFSF15 TNFSF4 TNIK TNN TNNC2 TNNI3K TNPO2 TNS4 TOP2B TOPBP1 TP53BP1 TPM2 TPP1 TRAF4 TRAP1 TRHR TRIM3 TRIM41 TRIM44 TRIM48 TRIM55 TRIM56 TRIM63 TRIO TRIT1 TRMT10B TRMT9B TRNT1 TRPA1 TRPC1 TRPC7 TRPM2 TRPM5 TRRAP TSBP1 TSC22D1 TSC22D2 TSHZ3 TSKS TTBK2 TTF1 TTLL5 TTLL6 TTLL9 TTN TUBG2 TXNDC11 TXNRD2 TYMP UBAP1 UBAP2L UBE2R2 UBE3B UBN2 UBQLN4 UBR4 UBXN4 UCP3 UFSP2 UGGT2 UGP2 UGT1A10 UGT2A2 UGT2B11 UGT2B15 UHRF1 UIMC1 ULK4 UNC13A UNC13B UNC13C UNC80 UNC93A UNC93B1 UPK3A URGCP URI1 USH2A USP1 USP24 USP36 USP53 UTP25 UTRN VANGL1 VASP VCAN VGLL4 VIT VMP1 VNN2 VPS13B VPS25 VPS8 VSIG10L VWA3B WAC WDR3 WDR33 WDR37 WDR75 WDR91 WDR93 WHRN WNK1 WNT10A WSCD1 XDH XIRP1 XIRP2 XRCC2 XRN1 XRN2 XYLB XYLT1 YARS1 YES1 YIPF6 YME1L1 ZBTB40 ZBTB47 ZBTB49 ZBTB7A ZBTB8A ZC3H18 ZFP36L1 ZFP41 ZFP90 ZFP92 ZFTRAF1 ZFYVE1 ZFYVE16 ZFYVE26 ZIK1 ZKSCAN2 ZKSCAN8 ZMYND8 ZNF112 ZNF117 ZNF132 ZNF140 ZNF142 ZNF143 ZNF165 ZNF185 ZNF20 ZNF24 ZNF248 ZNF254 ZNF274 ZNF277 ZNF28 ZNF33A ZNF341 ZNF383 ZNF385B ZNF404 ZNF407 ZNF410 ZNF445 ZNF462 ZNF521 ZNF541 ZNF568 ZNF578 ZNF580 ZNF584 ZNF607 ZNF613 ZNF614 ZNF627 ZNF672 ZNF699 ZNF709 ZNF71 ZNF713 ZNF716 ZNF727 ZNF736 ZNF750 ZNF780A ZNF786 ZNF804A ZNF804B ZNF823 ZNF827 ZNF844 ZNF845 ZNF850 ZNF883 ZNRF3 ZP1 ZP2 ZSCAN26 ZSCAN29 ZSCAN32 ZSCAN4 ZSCAN5A ZW10 ZWILCH ZXDB
